Paper: PMC11847374 (part 2 of 2)
Source: Rummagene, which extracts columns of genes from supplementary tables. Genes are given as human symbols even where the study used another organism, and not in the table's order.

Column: 12967_2025_6243_MOESM2_ESM.xlsx-table4_cox-result-symbol
Genes (893): A1BG, AAMDC, ABHD11, ABHD12, ABRACL, ACLY, ACSL5, ACTB, ACTG1, ACTN1, ACTN4, ACTR2, ADAM15, ADAM9, ADAR, ADGRF1, ADISSP, ADRM1, AGR2, AGRN, AHNAK, AHR, AIMP2, AKT1, ALDOA, ALG3, AMIGO2, ANAPC11, ANKRD13D, ANPEP, ANXA11, ANXA2, AP2M1, AP2S1, AP3S1, APH1A, APP, AQP3, ARF5, ARL3, ARL6IP1, ARL8A, ARMC10, ARPC1A, ARPC1B, ARPC3, ARPC5, ARPC5L, ASAP1, ASS1, ATP1B1, ATP6V0B, ATP6V1F, AURKAIP1, AVL9, AZIN1, B3GNT7, B4GALT2, BAIAP2L1, BATF, BBLN, BCAP31, BCAS4, BCL2L1, BCL2L12, BCL7C, BCL9L, BID, BIN1, BOLA3, BOP1, BRK1, BSG, BZW1, BZW2, C19orf33, C1orf122, C1orf35, C6orf132, C8orf82, CACYBP, CALM2, CALU, CAMK2G, CAMK2N1, CAMTA1, CAP1, CAPN2, CAPNS1, CAPZB, CARD19, CARHSP1, CAST, CBX1, CBX3, CCDC167, CCDC34, CCDC6, CCDC71L, CCDC85B, CCDC90B, CCM2, CCND1, CCT3, CCT5, CCT6A, CCZ1, CD151, CD2AP, CD47, CD9, CD99, CDC34, CDC42, CDKN2A, CDKN2B, CEACAM5, CEACAM6, CEP15, CERS6, CETN2, CFL1, CHCHD1, CHCHD2, CHLSN, CHMP4B, CHST15, CISD3, CKS1B, CLDN10, CLDN3, CLDN4, CLIC1, CLMN, CLPTM1L, CLSTN1, CLTA, CMSS1, CMTM3, CMTM7, CMTM8, CNIH4, CNN2, CNPY3, COA1, COA4, COA6, COL18A1, COL1A1, COMMD5, COMMD6, COMTD1, COPRS, COPS6, CORO1B, COX6B1, COX6C, COXFA4L3, CPD, CRABP2, CRELD2, CRIP1, CRIP2, CSNK2B, CST6, CSTB, CTBP2, CTHRC1, CTNNB1, CTNNBIP1, CTNND1, CTSB, CTSC, CTSD, CTSZ, CTTN, CWC15, CXCL8, CXXC5, CYB561, CYCS, CYP1B1, CYRIB, DAP, DBN1, DBNL, DCBLD2, DCTPP1, DCUN1D5, DDAH2, DDOST, DDX18, DEK, DGUOK, DNAJB11, DNAJB6, DNAJC12, DNAJC2, DNAJC9, DONSON, DPH3, DPYSL3, DRAP1, DSG2, DSP, DTD1, DTX2, DTYMK, DUS1L, DUSP10, DUSP23, DYNLL1, DYNLRB1, ECE1, EFHD2, EFNA4, EFNA5, EI24, EIF2AK1, EIF3B, EIF3K, EIF4EBP1, EIF6, EMP1, ENAH, ENC1, ENO1, ENY2, EPCAM, EPHB2, EPS8L1, ERGIC3, ERO1A, ESYT2, EVA1B, EXOSC4, FADD, FAM107B, FAM162A, FAM3B, FAM3C, FAM50A, FAM89B, FBL, FHL2, FIBP, FKBP10, FKBP1A, FKBP3, FKBP9, FN1, FNBP1L, FNDC3B, FSCN1, FSTL1, FTH1, FXYD5, G6PD, GADD45A, GALNT1, GALNT6, GAPDH, GCLC, GFUS, GGCT, GID8, GIPC1, GLRX5, GLUL, GNA12, GNAI2, GNAS, GNB1, GNB2, GOLM1, GPCPD1, GPI, GPS1, GPX4, GRHL1, GRINA, GRN, GSTP1, GTF3A, GUK1, HDAC2, HDGF, HEBP2, HES4, HES6, HINT2, HMG20B, HMGA1, HMGB3, HMGN1, HMGN2, HNRNPA2B1, HNRNPAB, HOMER3, HOXA10, HOXB7, HPRT1, HS3ST1, HSBP1L1, HSF1, HSP90AB1, HSPB1, HSPE1, HTATIP2, HTATSF1, ICMT, IDH2, IDS, IER3, IER5L, IFI27, IFI6, IFITM1, IFNGR2, IFT25, IFT57, IGF2BP2, IGFBP3, IL13RA1, IL32, ILF2, INTS1, IRAK1, IRF7, IRS1, ISG15, ISOC2, ITGA2, ITGA3, ITGAV, ITGB1, ITGB1BP1, ITGB2, ITGB4, ITGB5, ITGB8, JOSD2, JTB, JUP, KCNN4, KDELR2, KDELR3, KDM2A, KHDRBS1, KLHL7, KNOP1, KPNA2, KRAS, KRT10, KRT15, KRT17, KRT18, KRT19, KRT7, KRT8, KRTCAP2, KTN1, LAD1, LAGE3, LAMB3, LAMC2, LAMP1, LAMTOR2, LASP1, LCN2, LDHA, LDHB, LFNG, LGALS1, LGALS3, LIMD2, LITAF, LRRC59, LSM14A, LSM2, LSM4, LSM5, LSM8, LSR, LY6E, LYPLA2, MACC1, MAD2L2, MAF1, MAFK, MAGED1, MAL2, MALSU1, MAP3K13, MAP4K4, MARCKS, MARCKSL1, MBOAT2, MBOAT7, MCTS1, MDH2, MDK, MEA1, MED10, MEST, MET, METTL5, METTL9, MEX3A, MEX3D, MGAT4B, MGMT, MICALL2, MIEN1, MIF, MIF4GD, MMD, MMP7, MOSPD3, MPLKIP, MROH6, MRPL11, MRPL12, MRPL13, MRPL17, MRPL20, MRPL21, MRPL3, MRPL36, MRPL55, MRPS12, MRPS15, MRPS16, MRPS21, MRPS26, MRPS34, MTA1, MTCH2, MTPN, MUC16, MUC4, MX1, MX2, MXI1, MXRA8, MYH9, MYL12A, MYL12B, MZT2A, MZT2B, NAA10, NAMPT, NAPRT, NARF, NBL1, NCBP2, NDRG1, NDUFA1, NDUFA12, NDUFB10, NDUFB4, NDUFB9, NDUFC2, NDUFS6, NDUFS8, NDUFV2, NEDD8, NEK6, NELFE, NENF, NET1, NFE2L3, NHERF1, NHERF2, NICOL1, NMB, NME1, NME4, NMRAL1, NOL7, NONO, NOP10, NOPCHAP1, NPEPPS, NPM3, NQO1, NQO2, NR2F6, NTAN1, NTHL1, NUCKS1, NUDT1, NUDT8, NXT1, OAS3, OAT, OCIAD2, OPN3, OST4, OXLD1, P4HB, PABPC1, PAFAH1B2, PAFAH1B3, PAIP1, PAK1, PAK2, PARP1, PCNA, PCSK1N, PDAP1, PDCD5, PDCD6, PDIA4, PDLIM4, PDLIM5, PDLIM7, PDP1, PDXK, PDZD11, PDZK1IP1, PERP, PFDN2, PFDN4, PFDN6, PFKL, PFKP, PGAM1, PGD, PGK1, PGM2L1, PGP, PHC2, PHF14, PHLDA2, PIGS, PIGT, PIN4, PKM, PKP3, PLAU, PLAUR, PLEC, PLEKHJ1, PLP2, PLPP2, PLS3, PLSCR1, PLTP, PLXNB2, PMAIP1, PODXL2, POLDIP2, POLR1H, POLR2F, POLR2H, POLR2I, POLR2J, POLR2K, POMP, PON2, POP7, PPDPF, PPIA, PPIC, PPM1G, PPP1CA, PPP1CB, PPP1R11, PPP1R14B, PPP1R35, PPP4C, PRELID3B, PRRX2, PRSS22, PRSS23, PSENEN, PSMA7, PSMB2, PSMB3, PSMB4, PSMB5, PSMB8, PSMB9, PSMC1, PSMC4, PSMD11, PSMD13, PSMD2, PSMD4, PSMD8, PSME2, PSME3, PSMG3, PTBP3, PTGR1, PTGS2, PTMA, PTOV1, PTP4A2, PTTG1IP, PUF60, PURB, PXDN, PYCR1, QPRT, RAB11FIP1, RAB13, RAB25, RAB34, RAB5C, RABIF, RAC1, RAC3, RALA, RALBP1, RALY, RAN, RANBP1, RAP2B, RBCK1, RBM17, RBM42, RBM8A, RCC2, RCN1, REEP3, RER1, REXO2, RGS10, RHBDD2, RHEB, RHOBTB3, RHOC, RHOD, RHOF, RHOV, RND3, RNF130, RNF141, RNF187, RNF213, RNF7, ROMO1, RP9, RPA3, RPL22, RPL27, RPL30, RPL37, RPL39, RPL39L, RPLP2, RPS11, RPS16, RPS6KB2, RRP36, RTN3, RUSC1, S100A10, S100A11, S100A16, S100A2, S100A4, S100A6, S100A9, S100P, SACK1A, SAMD4B, SCAND1, SCCPDH, SCRN1, SDC1, SDCCAG8, SDF2L1, SEC61G, SERINC2, SERPINH1, SGPL1, SH3BGRL3, SH3GLB1, SIVA1, SIX1, SKA2, SKAP2, SLC12A2, SLC12A7, SLC16A3, SLC16A9, SLC25A37, SLC25A39, SLC2A1, SLC2A4RG, SLC39A4, SLC39A6, SLC52A2, SLFN5, SLIRP, SLX9, SMARCB1, SMIM22, SMIM5, SMS, SNAPIN, SNCG, SNF8, SNRNP25, SNRPB, SNRPB2, SNRPC, SNRPD1, SNRPE, SNRPG, SNX6, SOD1, SOX4, SPATS2L, SPINT1, SPINT2, SPON2, SPRY1, SRD5A3, SRI, SRM, SRP9, SRPX2, SSH3, SSR4, SSRP1, SSU72, ST14, ST3GAL4, STAT1, STEAP1, STK17A, STK24, STMN1, STOML2, STUB1, SUB1, SUMO2, SUMO3, SUN1, SUPT4H1, SVBP, SVIL, SVIP, SYNGR2, SYT12, TACSTD2, TAF10, TAF11, TAGLN2, TALDO1, TAP1, TAPBP, TAX1BP1, TBCB, TCEA2, TCEAL3, TES, TFAP2A, TFDP1, TFG, TGFBI, TGIF1, TGM2, THOC7, THYN1, TIMCC, TIMM17B, TIMM50, TIMM8B, TIMP2, TLE1, TM4SF1, TMBIM1, TMC5, TMED4, TMED9, TMEM106B, TMEM106C, TMEM123, TMEM132A, TMEM134, TMEM147, TMEM14B, TMEM14C, TMEM160, TMEM165, TMEM167A, TMEM183A, TMEM51, TMEM54, TMSB10, TMUB1, TNC, TNFAIP2, TNFRSF12A, TNFRSF21, TNFSF10, TNNT1, TOMM22, TOMM40, TOMM5, TOMM7, TP53I11, TPBG, TPGS2, TPI1, TPM1, TPM3, TPM4, TPRKB, TRAF4, TRAPPC3, TRIM47, TRIM8, TRIO, TRIP6, TSC22D3, TSKU, TSPAN1, TSPAN13, TSPAN15, TSPAN6, TSR3, TTC9, TTYH3, TUBA1B, TUBB, TUBG1, TXN, TXNDC17, TXNL4A, TXNRD1, UBALD2, UBE2A, UBE2D1, UBE2E3, UBE2F, UBE2H, UBE2I, UBE2L6, UBE2M, UBE2S, UBE2T, UBL5, UCHL3, UCP2, UNC93B1, UPP1, UQCC2, UQCC3, UQCRH, UROS, USP14, VAT1, VIM, VMA21, VOPP1, VPS28, VPS72, VSTM2L, VTI1B, WDR45B, WFDC2, WIPI2, XPR1, YBX1, YDJC, YES1, YIF1A, YIF1B, YKT6, YPEL3, YWHAG, YWHAH, YWHAQ, YWHAZ, ZC3H15, ZCCHC17, ZCRB1, ZDHHC4, ZFTRAF1, ZG16B, ZMAT2, ZMIZ2, ZNF428, ZNF593, ZNF706, ZNHIT1, ZPR1

Column: 12967_2025_6243_MOESM2_ESM.xlsx-table5_lasso-cox-coefficient-sig_gene_mult_cox
Genes (49): CCDC85B, CCT6A, CD9, CETN2, CMTM7, CTSD, CTSZ, DCBLD2, DDAH2, DSG2, DSP, EIF3B, GPCPD1, HMGB3, HOXB7, IER3, IER5L, KRT8, LAD1, LDHA, MEX3A, MMD, MT-ND5, NDRG1, PAFAH1B2, PAFAH1B3, PDCD5, POLR1H, PPDPF, PSMD11, PSMD2, PTGS2, RHOF, RPL37, S100A10, S100A16, S100P, SACK1A, SNAPIN, SNRPE, SRI, SSR4, SSU72, TAF10, TFAP2A, TLE1, TM4SF1, UBE2H, YWHAG
